Paper: PMC10655563
Source: Rummagene, which extracts columns of genes from supplementary tables. Genes are given as human symbols even where the study used another organism, and not in the table's order.

Column: pnas.2215285120.sd02.xlsx-Sheet1-Unnamed_8
Caption: Dataset S02 (XLSX)  Click here for additional data file
Genes (815): RPS20 RPS9 DBN1 PPIC PLXNB2 KCNK1 RAB1B TMED5 SACM1L RPL8 SLC35F2 FERMT2 NCKAP1 LGALS3BP L1CAM SPTAN1 NHERF1 CISD2 NUCB1 TAPBPL PGK1 RCN3 RPL21 CANT1 IGFBP7 SDC1 COPG2 RALB STEAP4 GPX8 KRT10 PLOD2 DSTN MYO1B PODXL VPS45 PIK3C2A SURF4 RPL27A PA2G4 CCT7 ANPEP CD320 ACSL1 KRT18 RAB21 STX8 ATAD1 ERP44 RAB5C SLC12A6 PRAF2 ERMP1 SEC24C CLTC LDLR RPL23 ZFPL1 RPLP2 GOLGA5 SLC7A5 CCT8 YWHAE PLAUR RPS8 NPTN NCEH1 RDX TMEM33 AK2 TF SLC39A10 GNS CXADR LDHB TMEM230 UPF1 TSPAN6 GNB1 DHCR7 QARS1 VPS35 S100A10 TMEM106B RPS17 ADGRE5 AHNAK CPS1 MYL6 GAPDH TMED7 NUMB EEF1G YWHAZ RPN1 MYH9 STX10 CYB5B ALDOB STX6 GALNT7 F11R STXBP3 ALDH9A1 BST2 RPL14 CTSD DNAJB11 EBAG9 LAMTOR1 DLG1 TFRC COBLL1 RPSA GLG1 CTSZ ENG MSLN EIF3E MELTF GNG12 CSPG4 DNAJC11 RPS18 CKM DNASE1L1 BAIAP2L1 IGF2BP3 USO1 MAN2B1 MCAM MET ATP2B1 VCP PKM PGRMC2 DSG2 PFN1 FLNA CTSB HSPB1 RHOG GRN VAMP4 MAN2A1 NPM1 STX16 YIPF2 RPLP0 TMT1A COPE HEXB NPC1 RPL3 B3GALT6 CHPF2 TMEM165 RAB11B PDCD4 TMED10 SEMA3B TCP1 AIMP2 TNFSF9 ARF6 RACK1 AP1G1 RTN4 EIF3H CALR SCAMP2 RAN EIF2S1 HSP90B1 FUS YWHAG MYADM GLT8D1 RDH11 MPDU1 PDIA3 ATP7A PIP5K1A RAB5A PTPRA RAC1 CLDND1 ATP1A2 LRP10 ALDH3B1 YIPF4 MPZL1 PXDN RCN2 SCAP MAOB PBXIP1 MCFD2 B2M FLVCR1 CD36 ADAM10 ELP3 PABPC1 CD44 NNT SEC23IP HMOX2 RPS10 OPA1 TMEM168 VTI1B ILF2 PACSIN3 CCT4 TMEM179B HSPD1 AGTRAP TPBG POMGNT1 TM9SF1 SDF4 NT5E GNA13 TM9SF2 TUBA4A RPS23 DNAJC3 SLC3A2 RPS3A PRDX4 ITGA1 SLC25A1 PTGFRN MEGF9 HSP90AB1 MAL2 PRKCSH BASP1 GALNT6 FAM3A EIF3D TMED4 PLPP1 SLC12A4 CD46 GNAI2 TM9SF3 YIPF5 GNB2 GANAB RPS16 ECE1 SSRP1 ITGA6 EZR CD151 PSAP PPIA ASS1 BTBD1 ADCY9 TVP23C ABCC1 ITGAV COPG1 DPM1 EIF2S2 MANF ACTA1 APMAP RP2 ESYT1 RPL13 LRP8 EEF1D NUCLEOLIN SCAMP1 RAP2B RAB34 SLC44A1 RPS15A GLCE LDHA LMTK2 HSPA8 AP2S1 RARS1 EPRS1 HNRNPH1 DDX21 ATP2B4 CD276 ABCA2 RAB5B SARAF SEC24A MBLAC2 FAM234B CAVIN3 THEM6 ASAH1 RPS7 ITGA5 CD109 MAN1B1 KDELR1 EGFR SERPINH1 RCN1 SMPDL3A SLC12A3 B3GAT3 LARS1 YES1 RNFT2 GALNT2 RPL18 VIM NHERF2 LMNA TOMM40 CD99L2 LRP1 SCAMP3 ENO1 ATP6V0D1 SEC13 SNX9 VDAC1 G3BP1 SNX2 PACC1 CD70 SLC27A2 ARFRP1 GPR180 CPD ASL LMAN1 RPS13 B4GALT1 COMT SORCS2 PTP4A2 GLB1 PPT1 TMEM87A YWHAB SBF2 CD9 SORL1 EIF3L ARCN1 GOLIM4 FLNB RABAC1 CYB5R3 SYNGR2 ERGIC3 RPL5 VANGL1 ZDHHC24 YWHAH AP2A1 NECTIN2 GAA SLC1A4 MTCH2 SNX6 RPL17 RPL7A KRT8 PI4K2A CFL1 MGAT2 BHMT HSD17B13 AAAS CACNA2D1 ATP11C SERINC1 PI4K2B MARCHF5 TPI1 IARS1 EXTL2 RPL30 PRSS56 EPB41L1 RALA SRP14 WLS PPIB ACSL5 BCAM SLC39A11 SYPL1 HSPA5 ATP5F1B ATP6AP2 EIF3K RTN2 RPL4 DIPK2A ZDHHC13 EPB41L2 CAVIN2 RPL19 TAGLN2 SRPRB SCAMP4 LMAN2L POR ANXA1 XRCC5 ALG1 PHB1 GNAQ PLBD2 ATG9A IQGAP1 ADAM15 ATP9A STOM OLR1 PALM VAT1 FOLR1 RUVBL1 VDAC3 SLC35A2 SLC2A1 AP2M1 P4HB BET1 SERINC3 M6PR GNAS RPL12 RPL23A PSMD2 MYL12B TGOLN2 ALCAM FLOT1 TMEM115 ATP11B ARPC4 SLC30A5 YBX1 RHOB FUT8 CCT2 CD47 PEDS1 GPR107 HNRNPA2B1 LMAN2 DPP7 NDFIP2 CLU SCD CLINT1 MGST1 TM9SF4 KIAA2013 CLCN3 DERL1 GOSR1 RPS4X LRPAP1 DHCR24 LAMP1 PLCD3 YIPF6 EEF1E1 RTN3 SLC61A1 EPHX1 DIP2B CCT6A UBIAD1 CNNM3 DDB1 DDOST DHX30 GOLGA2 RPS12 ILF3 CD81 RPS14 PLD3 SDCBP CLIC1 EPPK1 CYP2D6 EIF3F HFE ANXA6 BSG FAM20B SLC30A1 ATP6V0A2 WDFY1 SCIN VAMP7 COPB1 SEC16A XRCC6 MLEC SLC25A13 RPS26 RPS2 NUCB2 STX12 ICAM1 ABCC5 LAMTOR2 STEAP3 PSMD3 MARS1 CHST14 ATP1B1 ALB JUP ANO6 NSDHL PGRMC1 GLB1L2 SPRYD7 SLC38A2 ITGB1 HNRNPM CHSY1 IGF2R SLC39A14 ADH1B GOLGB1 TOMM70 CYB5A LAMTOR5 LNPEP ATP6AP1 AXL SRSF1 B4GAT1 TMED3 KRT14 DAG1 TMEM11 ABCB6 HSPE1 CTSC EFEMP1 RPS6 RPL38 HS2ST1 RAB12 MYOF AP2B1 ROBO1 MAN1A2 AP2A2 AP1M1 RPS11 PSMC6 AP1B1 RPS5 SEC24B EMD EIF3A OSBP RPL26 SLC30A7 RAB29 HTATIP2 SCARB2 RPL31 RETREG3 SLC35B2 AIMP1 ITGA3 GNAI3 RAB11FIP5 TMED2 GNAI1 ATP6V0A1 HEG1 DARS1 KRT7 ACP2 MUC13 SEC23B ATP5F1A ACSL3 EIF3M RAB11FIP1 MYO1C RPL18A HSPA1B ABCC2 TIMP3 DAB2 ARL6IP5 FARP1 TECR DDX17 FKBP10 SPTBN1 HLA-C SLC1A5 CPNE8 ALDH3A2 ANXA2 KIAA0319L LYN ACTR3 EIF4A1 RPL7 KRT9 DNAJC10 RAB10 HNRNPC CTNND1 GPRC5A ARPC2 SFT2D3 LAMTOR3 VDAC2 SUOX FASN SRSF5 TMED1 CD59 SLC16A1 PDIA6 ERGIC2 RPS3 NAPA H1-2 BET1L PIEZO1 LAMC1 TMED9 DAGLB HNRNPUL1 CUX1 TRA2B RAB14 ATP1A1 HSD17B4 ITGB5 SLC16A3 STX7 H2BC21 CAD TPP2 KRT1 RPL27 ANXA11 FLOT2 COPZ1 KRT2 CYRIB RPL13A HSP90AA1 ABHD12 RER1 SNTB2 UGP2 SEC23A DSP RAB31 PSMD1 FAF2 RAB9A CNPY2 PLS3 DNAJC5 RHOT1 CALM3 CD55 GALNT1 CCT3 ANXA4 KARS1 SORT1 NCSTN CYP2A13 ERP29 SLC30A6 RPN2 CDC50A RAB2A CALU PTPRJ HACD3 ZDHHC5 CNP ALDOA RPLP1 CANX HEXA RAB18 MRC2 ATP2A2 MSN C2CD5 RPL10A RHOC VLDLR QSOX2 PON2 STX5 EIF3B KRT5 GOLM1 SEC22B RPL11 SLC6A15 MDH2 PCYOX1 ABCC4 BPNT2 NRAS ESYT2 QPCTL ATL3 PARP1 RABL3 VAPA SNAP23 SLC35E1 GNA11 COPB2 RPS19 EEF2 VTI1A RPL22 LMBRD1 RPS25 TUBB SLC12A7 DNAJC13 RAB35 PRDX6 MARCKS VAMP8 PTPRK PDCD6 EIF3G COPA CLEC2B ADAM9 XYLT2 HNRNPU ALPI MFSD1 ACACA CTNNA1 CYFIP1 UGGT1 HNRNPK CAV1 TPP1 GPAM QSOX1 TPCN1 RAB7A NACA TMEM43 SCFD1 BAG2 GOLPH3 PSEN1 ERGIC1 PLEC RPL6 SLC33A1 PRDX1 ATP2C1 GOLM2 CDC42 ALPP EHD3 CHST13 VASN TMEM63B LGALS1 ACTN4 TGFBR3 RPL15 RAB43 PRKDC RAB8A FAM3C SLC38A1 HACL2 CTSA GPHRB HSPA9 RPL24 PSMD11 SLC25A5 PTGS1 EEF1A1 GBA1 IQGAP2 CAVIN1 EIF2S3 PDIA4 LIMA1 EIF3J ATP1B3
